Paper: PMC8125037
Source: Rummagene, which extracts columns of genes from supplementary tables. Genes are given as human symbols even where the study used another organism, and not in the table's order.

Column: cancers-13-02243.nxml--HGNC_Gene_Symbol
Caption: of functionally impacting mutations (Table 3). Altogether, they comprised 41 distinct rare deleterious variants (**Table 4**)  Set of 41 rare deleterious variants observed in the 13 candidate CMM and/or RCC susceptibility genes identified by gene-based case-control enrichment testPIK3CDMTORRAE1ZBTB21ESAMTMEM192CLTCL1NFRKBEP300MTSS2SETD2SMC2EBF4
Genes (13): CLTCL1 EBF4 EP300 ESAM MTOR MTSS2 NFRKB PIK3CD RAE1 SETD2 SMC2 TMEM192 ZBTB21
